Source: Rummagene, which extracts columns of genes from supplementary tables. Genes are given as human symbols even where the study used another organism, and not in the table's order.

Genes (27): CD163, ANG, NRP1, GRB10, ADAMTS2, IRS2, FSTL1, PTPRS, DUSP1, ITGA2B, EPCAM, TCN2, FN1, A2M, TNFRSF21, PER1, FLT1, THBS1, SPAG6, STAG3, GPER1, ARMC12, BIN2, OASL, TBXA2R, SDK1, ACTB
Column: Table1.docx-0-Gene

Genes (23): ANG, ITGA2B, BIN2, THBS1, IRS2, TNFRSF21, EPCAM, FSTL1, SDK1, SPAG6, GRB10, TCN2, NRP1, PER1, FLT1, ADAMTS2, CD163, DUSP1, ARMC12, STAG3, GPER1, A2M, FN1
Column: Table1.docx-1-Gene_name

Paper: PMC12460085
